Paper: PMC12106437
Source: Rummagene, which extracts columns of genes from supplementary tables. Genes are given as human symbols even where the study used another organism, and not in the table's order.

Column: Table1.xlsx-Supplementary_Table1-gene
Genes (33): ALPL, ANXA2, ASPH, CACNA2D2, CADPS2, CALCOCO1, CAMK1D, CAMK2N1, CAPN3, CDC73, CDKN3, CFTR, DSP, EFCAB11, EFCAB6, ELN, GALNT3, MAPK10, MGP, PKP2, PTK2B, RASGRP2, RGN, S100A10, S100A2, S100A9, S100P, SLC25A23, SLC34A2, STX1A, SYT1, SYT2, TNNC1

Column: Table1.xlsx-Supplementary_Table3-Gene
Genes (9): CAMK2N1, CDKN3, CFTR, MAPK10, PKP2, S100A10, S100P, SLC34A2, TNNC1

Column: Table1.xlsx-Supplementary_Table4-Exposure
Genes (23): ALPL, ANXA2, ASPH, CACNA2D2, CALCOCO1, CAMK1D, CAMK2N1, CAPN3, CDKN3, DSP, EFCAB11, GALNT3, MGP, PKP2, PTK2B, RASGRP2, S100A10, S100A9, S100P, SLC25A23, STX1A, SYT1, TNNC1
